Gene lists read by software from the paper's tables and supplementary files (Rummagene). Names were converted to human gene symbols, whatever the organism studied; row order is not kept.

Genes (38): AHCY ANKRD11 APTX ARID1B ASPM ASXL3 BRAT1 CACNA1A CHD7 CLPB COL6A1 COQ2 GNAS GNPTAB KAT6B KCNB1 KCNQ2 KMT2D MAGEL2 MECP2 MTOR NDUFV1 NEB NEXMIF PIGA PNPLA8 PQBP1 PTPN11 PYCR1 RMND1 SCN2A SLC25A1 SNAP29 STXBP1 TBX1 TRPV4 TSC1 UPF3B
Column: v1.xml-Table_3-Gene

Paper: PMC4286868
